Paper: PMC11879977
Source: Rummagene, which extracts columns of genes from supplementary tables. Genes are given as human symbols even where the study used another organism, and not in the table's order.

Column: fncir-19-1533791.nxml-TABLE_1-Name
Genes (9): GRIA1, GRIA2, GRIA3, GRIA4, GRIN1, GRIN2A, GRIN2B, GRIN2C, GRIN2D
